Paper: PMC7870626 (part 5 of 7)
Gene lists read by software from the paper's tables and supplementary files (Rummagene). Names were converted to human gene symbols, whatever the organism studied; row order is not kept.

Column: 204_2020_2970_MOESM1_ESM.xlsx-cIII_AntimycinA-Gene_ID
Caption: Supplementary file1 (XLSX 16231 KB)
Genes (2174): TPM1 TNFRSF12A CMSS1 GAP43 ARNT2 SLC25A13 APP SPR SEC23A TRIM22 WASHC5 SLC25A4 TCEA2 GAGE2D MCL1 ZNG1E PLXDC2 UBR7 TCTA PRKCD COQ8A ERBB3 KDM5A STUB1 BTN3A2 LIMS4 NUS1 PAX3 SOS1 ATP6V0B HSPA4 RAI14 DHCR7 PTK2 B4GALT2 H1-4 NUP133 ATP1A1 TRIB1 SMARCC1 PRMT5 GCLC ME2 COPZ1 ITPR2 IFRD1 GAS2 AKR1B1 ATP5F1B ANKRD36B RPL29 KIF11 ELOC FBXO21 ORC1 DMTF1 ESR2 PIK3CA MAPK14 TRIM2 CACNA1A TUBA1C TMEM185A ANP32E CAT TALDO1 ABCC3 NR3C1 EI24 PDIA5 B3GALT6 SMNDC1 LPAR2 CANT1 GNAI3 HK1 HCK MTHFD2 NFKBIZ HYOU1 PRKAR1A GLOD4 ATF6B MPDZ HSP90AA1 GCLM MAPT CHAC2 TGFB2 MDM2 UBE2K DBF4 IDI1 IER2 BRD2 CDK6 ACE PRDX1 WDR43 WIPI1 DLGAP5 APBB2 LOXL1 ATAD5 MEFV NDUFB3 ERO1A RAC1 SIRT3 RPL9 BRD3 FAH SSR1 JUNB DRAP1 NFE2L3 CNOT4 WNT5A CAST STAR ST7 DUSP4 SMC3 RNASEH2A KEAP1 H2AC8 DUSP14 FAT1 GRB10 AIF1 MIF UBA3 SGCB POP4 TRAM2 AIFM2 MAPKAPK3 ACLY BLMH FYN BCL3 TOR1A NCOA3 ORC6 AMHR2 STAT5B ECD INSIG1 G6PD SLC35A3 SNURF IKBIP MT2A HMOX1 NFATC4 RHOA NEFL EIF4EBP1 NGRN VAPB SULF1 CLTC CNPY2 CHKA MYLK SMC4 ZNF217 CAMSAP2 CHN1 SHC1 PGK1 ATG4C MAPK13 ITGA4 CCL2 PAXIP1 DEPDC1B EPHX1 TRIP13 GSTA4 PAK4 TCF4 KAT6A CTHRC1 HAT1 ZBTB41 DPP10 GSTO1 DCX MAT2A MSL2 AP3M1 RALA PRKAG2 POLR2I DUSP3 UCHL1 AKAP8L CERK MAP1LC3B ATF1 DSG2 ABCB1 SELENOS TLCD3A PPP2R3C KCNJ8 ZNF420 CRELD2 TP53 DYNLL1 RUFY3 OST4 SULT1A1 GNB5 ADAM10 NSDHL ABCA1 XBP1 RAC2 POP5 CCND2 KTN1 JAK1 DCC TNFRSF21 GXYLT1 HOMER2 LPCAT1 STEAP1 KDM5B H3C3 H2BC12 NRIP1 NUP93 PI4KA BNIP3L EED DCTN6 STIMATE RPL35 BIRC2 ADAT1 GRIA2 SPAG5 ATP5MK NR5A1 COL5A1 PPP1CC SUMO1 PIP4K2B CAPS IRF7 FLAD1 BRPF3 DBNDD2 STOML2 CACNA1B ZP3 DDX10 SMC1A PRKAB2 CD74 IFIT1 GLUD1 SPTLC1 TRIB3 MRPS2 SLC2A1 CCNF BIRC5 BSCL2 NENF CYP39A1 NCK2 ATP5PF IPO13 FPGS SESN1 PTPN1 IFI6 SCOC DYNLT3 CERT1 UBQLN2 ISL1 NCAPH PSAT1 RHEB RGPD2 SYT8 GFUS ETFA SYN1 CXCL5 CYP26B1 RPS25 XPNPEP1 WDTC1 ST3GAL1 DNTTIP2 FGF2 CAPN1 ATMIN OPHN1 MAPK12 TGFBR2 EPHB2 PTPN6 STXBP1 KIF15 EPRS1 COXFA4 RBM12B ZNF41 HEXA TSEN2 SLC71A1 STAMBP MAN2B1 GABBR1 TPR REEP5 TJP1 RAD51C LYRM1 GMPR2 CRTAP CCDC85B CARS1 CIT ABCG1 USP54 CNDP2 RECQL EXOG EIF3E PSEN2 SNAP25 TM9SF2 FAM13A PSPC1 NCK1 GREB1 GSTM3 MTF2 CISD1 CENPA NOSIP FASN SH3GLB1 SEMA4B HSPA9 SRSF1 MLEC MTFR1 CARMIL1 ACADVL ATF4 KDELR2 CENPW MINDY1 APPBP2 TIMP3 LEPROTL1 LSM5 ATM IARS1 TMED2 DEPDC1 DUSP22 TNFSF13B COX6B1 CEP55 MEX3B AHSA1 CORO1A NOTCH1 YWHAZ FERMT2 SESN2 PSIP1 PFKP USP18 LPGAT1 GPX1 RNF145 ADH5 TNC TIMELESS AKR1C3 RFC4 TBC1D31 UBB COASY VGLL4 ME1 DDC COIL CASP2 FCER1G ID1 ASGR1 CYP2C19 CCNA2 RTN2 SGO2 PPM1L PMAIP1 PSMB6 FUT1 PCBD1 SGPP1 TMBIM6 RFNG STAT4 FBXL12 GNB1 IGFBP4 SIX1 CKS1B PCDHA1 CCL14 PMVK IER3 BLCAP GABARAPL1 CASP7 GRWD1 CALM3 FIG4 HEATR1 TATDN2 NME1 C2CD2 SLC1A3 GUCY1A1 CLTB GSTM2 VAT1 KARS1 CEBPZ MCUR1 ASF1B LAMC2 TUBG1 PDK4 EMG1 SRM RPIA PRDX2 PDE4C SNX7 IRF1 PARP2 RELN PUS7 RBX1 ITGB1 BTG2 OXSR1 ATP6AP1 NOLC1 EIF1AX TWF2 POPDC3 MYL12A TGFB1 H2AC11 ITGAE UNC50 SUCLA2 STAP2 EFNA1 NRF1 PRKCB CCN1 ARPC3 MMP2 TUBA1A CYP2C9 SLC27A3 GNAQ LAP3 KIFBP ETNK1 SKIC2 ACAT1 RNASE4 CHP1 GMNN TARBP1 XRN2 FANCI RPL36A PPM1E MCM3 ADGRG1 PGM3 ARHGAP8 NGFR KIF18B DNAJB9 RAD21 RSU1 PPOX INHBE COPB2 OXA1L ATP6V1F SLC2A3 VDAC2 LDHA RAB31 DYRK3 TUBB2A STAT1 AKT1 RPL7A GFOD1 CYP11B2 ITFG1 GARRE1 ACOX1 TIAM1 NDRG1 RSL24D1 BLOC1S2 AIFM1 SOX9 SQSTM1 TERT CCL11 IFI44 YKT6 SPMIP6 PAF1 DLAT TAF7 ARL4D PTEN AXL DLL4 BDNF EBNA1BP2 KCTD9 TGFB3 H1-2 MRPL36 MRPL15 PCK1 MPO SMAD3 MRPS6 FAS VKORC1 IGF2R STXBP2 KNSTRN CFL2 EFCAB14 CXCL12 NIPSNAP1 RPS27L AMDHD2 HMG20B DNMT1 FDFT1 MAP4K4 VEGFD TRUB2 POLR1C ABL1 PDHA1 SLC18A2 SLC38A1 PVR TGOLN2 PRC1 OSTC PRKCZ SST KIT YIPF5 MOK EXTL1 CLK2 REL CDT1 GOT1 NAA20 DNAJA3 KLK2 ATF5 GDI2 LDLR HSPA8 BAX TCFL5 H2BC15 SLBP BBS10 NDUFV3 PHLDA1 HES5 BLTP2 ADAM8 PRKX SMAD5 TOMM20 EIF3C RIPK1 IARS2 MTMR2 NSG1 CBX4 CDC25B PLRG1 ATP5F1C NIPSNAP3A GNMT STK10 MYBL1 SDHB TRAK2 SUV39H1 FGF7 ABCF1 MDH1 CDCA7 ZNF180 RXYLT1 BBC3 TOP2A MED21 GIMAP8 CDK5 RBM34 MCOLN1 RPN1 CARD8 ENC1 EMX2 PSMA4 PRR11 CYP1A1 ASS1 ARID5B HLA-B PAICS OXCT1 FBXO22 IL13RA1 HTATSF1 LYPLA1 PAIP1 HAPSTR1 NCBP1 H2BC3 RPS2 MCM10 PSENEN DECR1 EGR1 VPS4B DOCK2 ANGPTL2 ATP1B1 LUM PPM1B ANXA1 PACSIN3 INTS3 VPS72 PSME3 STMN1 AURKA SLC17A6 CLDN5 NET1 TMX1 JMJD6 IFI27 COL1A2 OAZ1 DCUN1D4 DNM1L ZNF395 TESK1 GAPDH JUN MT1F HDAC6 HECTD2 PLAGL1 CD19 TBP NOTCH2 HCST VWF RAPGEF2 DUSP11 ZNF367 ARHGEF12 CYP2E1 STRBP TXNRD2 TSKU RFC5 ADORA2A BCAS2 SUMF1 SMARCD2 SRSF7 CCND1 FOXJ3 RRAGA VBP1 BRCA1 KRT17 UBE3B TOMM70 CASP3 NFKB2 DHDDS SEL1L PEX3 PHKA1 CENPH ITPKC GATA2 ABCA6 ROBO1 LMNA NR1D1 P4HTM NOL3 MRPS16 SYT4 MANF ACTA1 DLD RPA3 GPX4 ZAP70 NDUFV2 CASC3 PLP2 RBP1 PGA3 RGPD1 ZDHHC16 FIS1 ILK POLE2 CRABP2 ILF2 CBR1 GSTP1 ACADM TM2D2 TOPBP1 SCARA3 MAPK1 GABRB3 MKNK1 LRRFIP2 CDC20 KIF4A SLC17A7 RNF121 GIN1 RPP38 P4HB BZW1 ARIH2 PSEN1 DENND3 NPDC1 SNX11 RRP12 HBA1 CX3CL1 DEK SEC11A H2BC21 APBA1 ENO2 C6orf62 AMY2B RPP40 ANXA2 TRIM13 ATP1A2 AATF IL4R AASDHPPT PRKACA PIERCE1 MT-ND6 USP6NL CHMP2B GRM4 NUP62 RWDD4 RNPS1 RPL6 ICE1 EIF2B1 SLC3A2 RBKS HDAC2 CASP10 UBE2Q2 NLRC5 MAPK1IP1L PLEKHJ1 TSG101 SPAG7 ENDOG KDM3A SERPINE2 APLP1 NPEPL1 GRN GSTZ1 CHRNB2 NTRK1 TPRKB RPRM NUDT9 HDAC9 EIF3A NUP88 PLA2G15 ORC4 HMGCR OGA SCP2 TIPIN CLSTN1 CCDC92 GUSB CCDC86 EDEM1 NCAM1 E2F7 FN1 H2BC9 RALGDS CIB1 INSM1 ATG3 PDGFB EIF1 CRK FUT4 MBOAT7 GGT1 POC1B-GALNT4 KIAA0753 ABCC5 RAB21 CDC16 E2F1 TOPORS CT45A6 PSMD8 PSMD2 MUC1 POLG2 PCLAF TOMM34 CNKSR3 CEMIP2 WIPF2 AEN PIGP BANF1 WDR12 PGA5 HMBS ALDH7A1 SLC1A4 PLCB3 MBTPS1 FDPS CHST11 CTTN CHAC1 SEMA3A SLC5A6 G3BP2 PPARD FASTKD5 MICALL1 GSK3A POLE3 ZBTB35 SLC25A14 NNMT ARFIP2 VAMP7 EXOSC8 MKI67 PTPRF PIK3C3 ALDH2 CENPF EPS15 C1QBP ATRAID ASNS MRPL14 KRT81 MTR CHMP4A BDH1 HDGFL3 CGRRF1 SLC39A10 PDE1A TNFAIP3 SLC6A8 SHB STK25 SLC75A1 IGF1 MAPK3 DLG4 IGHMBP2 TLK2 NAMPT TRAP1 TMEM97 MAFF PANK3 ACTG2 TCEAL9 APTX GTF2E2 NUDT5 PRKDC NOC3L ALDH3A2 ANXA8L1 SLC25A5 GEMIN5 GSDMB GDPD3 UTP14A GGH PLGLB2 PUF60 AP2M1 CDK4 CD320 SLC47A1 NUP85 CETN3 MRPS17 DFFB PLA2G7 GJA1 MSH6 KLF6 PRKG1 TSPAN1 ROCK1 OLFML2B RBM20 FTL SRSF10 NES CDK19 IFNAR1 GDNF HSPA1B CSNK2A2 CASK SYP IGFBP2 HES1 RAB4A KCNQ2 TIMM9 APOC1 RRAD CENPE BAMBI NHLH1 USP22 NCEH1 HSPB8 CRIM1 GPHRA HADH MRPL3 ZRANB2 CIAO3 RPS6 AMH PSMF1 MEST SPEN RFX5 NCAPD2 IGF1R ATP11B ENOPH1 CDC7 GTF2A2 PDCD6IP HERC5 KHDRBS3 NOP56 ARHGAP1 HEXB SORBS3 TP53I3 IPO5 CDC26 DAXX LSM6 GUCY1B1 RPL26 PARP1 SLC37A4 GLB1 CCNH PSMC3 HBA2 IFITM3 CAMK2B EEA1 KAT2B DAD1 TMEM190 POU4F2 CDK13 ELOVL6 HS2ST1 MED24 ALDOC RAD9A H2AZ1 GINS2 SYNGR3 CCND3 ECI1 CHEK1 GSTM1 MYB STAT3 RBM6 CALCOCO1 AMY2A PFAS HSP90B1 KCNF1 ISG15 HSPG2 RPL27 FOXO3 PPCS CEBPB SACM1L ANLN GINS3 YME1L1 ABCC2 SLC27A1 FAM229B ZFAND1 SLC7A5 TIGAR NQO1 SMIM15 SLC35A1 H2AX SEPTIN5 CES2 PSMB3 GRIK5 ISOC1 PTTG1 IFRD2 AK3 SDK2 PSMC6 COX8A LGMN FAM20B ZNF589 CDCA8 ELAVL1 TMEM128 BAAT GNA15 MAP6 SRSF2 SNRPA F2R RPAP3 NR1H3 S100A4 DHRS7 HSPD1 NUP50 PGM1 AGL IKZF1 SGCE H3C4 POLR2H SRSF9 NPTX1 NDUFA13 CTSD COA6 CEBPA TPX2 SMC2 GNA11 DNAJB14 CSK B4GALT5 CDK1 NFE2L2 NCAN RPL4 MAGEA6 BID UBE2C SNRPG EZH2 TUBA1B PECAM1 RNH1 EXT1 RPL17 DHX29 SACK1D LAGE3 TIMM23B SLC25A27 ARHGEF9 TERF2IP CTSS TM9SF3 CYP2D6 DLL1 ABCF3 PRKACB ARHGEF2 ACD CCNG1 PSMA1 DSC3 RPL28 EEF1B2 INPP4B CLU CPS1 DPM2 PAFAH1B3 ACP1 PITPNA RTKN ADI1 SNAI2 MSH2 NISCH CLIC4 HSPBAP1 MORF4L1 GTF2H2 PLOD3 UFM1 BCL7B SLC35B1 E2F8 PLSCR1 ACAT2 SEC62 KIF18A ZW10 ACAA1 HNRNPM ITPR1 ELAC2 BCAT2 UBE2J1 TBC1D9B CDKN3 HACD3 ELAVL3 MYO18A ENOSF1 MTF1 GNAI2 HAUS1 NPTX2 PYCR1 GALNT3 RGCC GLUL SPRED2 TBX2 BCAT1 NSA2 NAT1 GALE ALDH8A1 CD4 MTA1 PGRMC1 EVL PIK3C2A SENP6 PAX6 RPS20 DDIT3 UEVLD DCP1B RELA GSN GLRX GPC1 BTK SSB MARCKS RBM15B AURKB PLEKHM1 ZEB2 LIPA CDK5R1 FOS PPARA PRUNE1 SRPX MRPS23 TF ALG8 CNN3 CTNND1 HELLS PSMD3 PTX3 INPP1 MAP2K4 PHGDH ARL1 RPLP0 PSMA7 GSR AMZ2 NMT1 METTL2A NFKBIA HADHA FBL SOD1 ARHGAP9 UBE2V2 RPL15 SLC35A5 RPS27A TMCO1 WDR7 AHRR ETF1 CNPY3 TUBB4B RARA ZWILCH H3C2 GTPBP8 MELK ALDH9A1 NCBP2 JAK2 RPS5 PDIA6 KIF14 OPN3 CDH2 STX1A EPHA7 CHERP BLVRB EPHX2 CHRNA4 PRDX3 TUBB2B NRCAM SCAND1 USP7 SDC1 KIF23 NOL11 SEPHS2 TRAF6 DFFA PECR TLE1 RNF19B FLNA SLC5A5 KRT18 LMNB1 SOX4 RPL7L1 CDCA3 RUVBL1 PPP2R5E APOE KCNK1 NR2F2 MAP3K4 FSTL1 FBXO11 STIL IFNGR1 TYMS ACSL1 CAB39 ASCC3 SOCS3 FCHO1 NAV1 ZMYM2 MORN2 S100A13 SAT1 CCN2 NDUFA1 PINK1 SGK1 UBA52 ETS1 COL16A1 EEF1G KLHL21 WASHC4 PIK3R4 PUS1 ABCC4 PBK TFDP1 SPCS2 LRCH4 RAB11FIP2 DNAJC15 GSK3B SCCPDH ONECUT1 ARSG ATRX CKS2 CD55 THEM4 CXCL1 IDH3A RPL11 ESPL1 DUSP6 SLC25A6 AKAP8 ALAS1 SMIM19 LSS HLA-E PPP2R5A SPDEF COPA DMAC2L FGFR2 ZNF114 RMI1 PTK2B PCCB RPL3 CDC6 MT1G NFKB1 MCM6 NRG1 CTNNAL1 RPL8 CCT6A FOXO4 UHRF1 ICMT ORMDL2 HERPUD1 PHKB SPC25 KYAT3 TXLNA TEX10 RRM2B TENT4A C1orf162 CCNB1 TAPBP SLC2A6 RRP1B VPS28 RPL39L TAGLN ARIH1 PRKAB1 FOLH1 GOLGA2 POLR2E RUMY3 TMEM126A NR2F6 GINS1 PLK1 PMM2 HSPA2 PIK3R3 HSPA1A DHX15 H2AC15 UBE3C HMGA2 ATP2C1 SELENOW COPS5 RAD54L RAB6C STMN2 GRIN2C MSMO1 TXNDC5 PIGB PRAF2 COL6A3 HSF1 B2M TSC22D3 KLF5 PLEKHA7 WFS1 SNRPB COL2A1 KRT6A PCDH8 BMF CCNG2 CTTNBP2 PCMT1 CDH7 PRKAA1 CYP51A1 NCAPG2 SLC2A14 ETFB CDKN1B SUZ12 ABCB6 CLK1 CTCF EN1 UCP1 RFC3 TIMM22 RPL36 PIH1D1 MAP2 FKBP1A GADD45B RANBP2 POLB DNA2 EXO1 TSPAN3 ACTA2 TST COL4A2 BCL2L1 CCT7 TPBG GOLT1B JKAMP RHOB PPP2R1A CSNK1E CIRBP GNB3 FOSB BRIP1 PNKP METRN PRKAG1 PHLDA3 AKR1B10 ZNF587 FIBIN PRKN EPHA3 TAF9 CRISP3 RACGAP1 FBXO5 HSPB1 KNL1 MPC2 HSD17B11 INA UNKL UGT2B7 IQGAP1 TNFRSF1B GAA SYT1 GADD45A KCTD5 DAG1 MAST2 BECN1 BTG3 CREG1 TRAM1 TIMMDC1 ANO10 PLSCR3 CMPK2 SNX6 NOS3 H2BC13 BCL2L11 LIG1 PFKFB4 RAD50 CDKN1A MRPL53 CPOX H2BC14 USP14 PXMP2 PWP1 HSD17B8 BRMS1L NEK2 CENPU CXCL2 ECH1 MUC20 PSMD10 COMT PPP1CB ABHD6 ATP6V1D POLR2K CDH11 GRIN2D CYBRD1 BCL2L2 ETV1 PIK3C2B SLC35F2 SYPL1 BLVRA RPL13A BAG3 CIAO2A SULT1C2 DERA RB1 NUSAP1 CCNB2 MMADHC SATB1 PRR7 ANXA5 ZNF165 RHOV CYTH1 PAK1 YWHAB ASAH1 FSAF1 SRXN1 NR4A3 NAA50 CTNNB1 ID2 MSI2 CYC1 NANOG PTPN12 AMY1A ORMDL3 NME2 CSRNP1 DDX60 ZNF274 SCYL3 EP300 ACTN1 TMEM50A POR MAD2L1 PPP2CA GNPDA1 SNCA HSPE1 SAMHD1 PFKL TUT7 SCARB1 NUP37 CDH10 NFKBIB NPRL2 SH3BGRL3 ZNF260 CIAPIN1 NFYB PRDM10 C5 LRP10 GPI HSPA13 CENPK RPL22 RPSA NRAS C1S ASF1A MAP1LC3A RRP8 MAFG CEL CREM TRIAP1 TPD52L2 PPP1R15A ZBTB21 CCT5 ITGAV UQCRC1 MYBL2 TTC17 MED12 COL4A1 COG2 MRPL12 PLIN2 DAPK1 SKA1 DENND2D MED1 VIM CYCS MTAP MNAT1 RAB1A GNAI1 ADM ATG12 FZD2 ZMIZ1 MYL4 MRPL13 CDK7 PSMG1 SYNE2 NRXN1 PSMD9 ZNG1A SOCS2 ARNT BCL2L13 PIN1 RPL32 HPRT1 CITED2 ANXA7 SPTLC2 SIX3 RAE1 S100A14 PAPOLA SLK AQP1 CDC25A MCM4 GAGE2A CPSF4 ATIC CHUK TTK PAFAH1B1 TBPL1 CREB1 TXNL4B SRP72 MRPL40 LSM2 RASSF1 FKBP4 GTF2H2C ATP6V1B2 MBNL1 TXNDC9 MAGI1 LRP1 IGF2BP2 CRYZ CREBBP PDS5A TNFRSF10B RPA2 SLC6A3 EAPP RFC2 TCEAL4 UBE2A H1-0 EIF4B CTH SUPV3L1 PSRC1 PSME1 TMEM167A SMARCA4 EBF3 STEEP1 SCN3A THAP11 RAD51AP1 NEFH FBXO7 HIKESHI LMOD1 PSME2 CCNE2 KIF5C XPC TP53BP1 DDIT4 MVP GPHRB SLC11A2 PCDHA9 DDX42 ACTN2 BPHL L1CAM NOP58 SEMA6A TNFAIP8 KITLG SGK2 SLC25A46 PPIA EXOSC4 RRM2 FZD10 ZNF318 DDB2 PPARGC1A ADAM12 CCP110 OTUD7B PGAM1 RPL19 PTPRCAP H3C10 TMED7 FLRT2 TACC3 MALT1 HSD17B10 HEBP1 CALR RRM1 ZNF469 CLEC4A CD24 PARK7 MTHFD1 ADO PSAP GADD45G DIPK1A ADGRE5 CXCR4 CPNE3 IDE TIPARP IFITM2 NFATC3 TMEM14C ANKRD10 VAMP2 CDCA5 SERTAD1 GLI3 ARPP19 SRP9 RAB27A PDHX NUDCD3 UBE2G1 SRD5A1 TXNRD1 TIMM17B HOMER1 USO1 CXCL14 LRPAP1 ZNF682 H2AC6 NR1H2 IFI44L TFAP2A PIGF VEGFA GNS EMX1 HSPA6 ZNF555 PHKG2 SEPTIN10 AHCY KLHL9 RNF167 MRE11 PPIL1 RPS13 SEMA6D YTHDF1 NOTCH3 NCAPG AOPEP MDH2 NUP107 CEBPD RPS7 GRB14 ASB3 NR4A2 DTL EIF4G1 SKP1 TXNIP DNAJB4 NUF2 PYGL LAT ATAD2 TRAF1 ARID4B MACF1 CD58 BZW2 DCK ZFAND2A MOB1A EBF1 ESR1 CNTN1 ELMOD1 THBS1 COPS7A CRKL BIRC6 ELP1 P4HA2 MYCBP CHAT G3BP1 WDR3 PPP1R17 MAP2K5 LBR BEX3 TUBB6 RGS2 PSMC1 MMP9 FOSL1 TNIP1 GPS1 GDPD5 PPA1 GDF15 SKIC8 SMARCA5 SLIT2 FZD1 PKIG EBP PCNA ABHD4 ADCY1 PRL CLPX MAPKAPK2 SMAD1 RNMT TPPP3 PRPF4 PCM1 ZNF451 DMRTA1 MAPK9 PSMD14 MPZL1 KLHL24 SPTAN1 ABCB10 DACH1 ACTL6A PEBP1 PLK3 NIT1 CIAO2B CEP57 EXOSC5 ABCC1 GMIP LEF1 TIMP2 KHDC4 APEX1 DDR1 IRS1 PTPRK POU4F1 MAP1B C2CD5 HS6ST2 SMAD4 HSP90AB1 AARS1 MRPL37 PPIE PEG10 MCEMP1 CALU STX4 BAD MRPL19 EIF2S1 BCL2 UGDH RNPC3 ATP6V0E1 CTSL TFAM WASF3 CASP9 NR2F1 COL11A1 NEUROD1 EIF2S2 HMMR ADSL ALDOA CALM1 OIP5 SLC30A1 MBNL2 DUSP1 TMEM65 SMAP1 GABPB1 LRRC41 RPS10 TMED10 KRT15 FKBP14 LYAR ZWINT EEF2K RTN4IP1 SPOPL FRS2 PGF EIF3K LSM1 ZNG1F SLC7A11 FLRT3 RAN MEF2C ACHE ERO1B TUBB3 MBD4 LILRA6 HPN NUDT21 WARS1 MYCBP2 SLC1A2 LHX2 CHMP6 SCRN1 HIF1A OTX2 FTH1 C1D CDC42 FAM174A KIF13A XIAP GAGE1 SHCBP1 HOXD4 PDHB SNRPD3 IRAK2 MCM2 RUMY1 GLDC SLC26A2 TES ZNF586 CSNK1A1 ARRDC4 TPI1 ARF4 ZDHHC6 HJURP CREBRF CDK2 MDK ST3GAL5 HLA-A MCM7 GNAS NFKBIE CS PLS1 CBLB NPC1 HSPA5 HMGCS1 RRS1 DPH2 IKBKB RBFOX3 DPY30 GPATCH8 DAAM1 PIK3R1 PSMD4 RPS3 MLLT11 H2AZ2 PSMD12 IFITM1 AR DNM1 DRD2 AKR7A2 ITGB1BP1 GGCX NHP2 BUB1 OLIG2 PHF5A USP1 CHIC2 ANKRD26 CCNC DNAJB6 VRK1 COQ5 FPGT VDAC1 FGF8 AMER1 TIMP1 TRPV1 XPO7 XRCC5 FEN1 FSD1 TK1 COL1A1 H2AC19 DHFR KIF20A AP2B1 ATF6 CDCA4 MND1 UBE2L6 MYO10 RASA1 PRELID3B UQCRQ PAPSS1 MITF FKBP5 GBF1 EIF3D SEMA5A PROS1 ACBD3 PPM1D KIF2C SYTL1 TTC4 HSF2 CSNK1D BUB1B GET1 GEN1 FEZ2 RPL24 EPB41L2 ATP11C B4GAT1 MRPL58 IKBKG SLITRK1 FURIN VAV3 FHL2 RPS18 DNAJB1 MORF4L2 CTPS1 NEIL3 KLHDC2 F3 CDC45 NT5DC2 COG4 CTSB RABGGTB TCTN1 DNMT3A FIRRM SNX13 NVL P2RX3 H2BC5 CNN1 CANX MAPKAPK5 NFIL3 CRY1 CHEK2 CYB561 NAIP B3GAT1 NUCB2 KRT19 TRAPPC3 UBE2T FAIM TCERG1 UQCRFS1 NNT DCTD TM7SF3 POMZP3 LAMP1 KAT6B EEF2 PFN1 MYC

Column: 204_2020_2970_MOESM1_ESM.xlsx-cIII_Azoxystrobin-Gene_ID
Caption: Supplementary file1 (XLSX 16231 KB)
Genes (2182): RPL27 ELAVL1 XPNPEP1 HPN NFKB1 ABCF3 AARS1 JAK1 NEUROD1 SOD2 COXFA4 ZNF318 GAGE2D MBNL2 ASF1A ATRX MAP3K4 BAX SELENOS CDH7 GTF2H2C CDCA8 NVL H2AZ1 CCT5 PRAF2 UHRF1 ATP1A2 HSPA8 CEMIP2 PRPF4 FBXO5 DNAJA3 CNTN1 IRF7 GAA HS2ST1 ETNK1 MED1 PPP2R1A PARK7 TIMP1 CDH11 EPHX2 GBF1 CCNG2 COASY KCNF1 RASSF1 RB1 RPL28 SIX1 CANT1 CDC6 MEST SMAD3 SERTAD1 DLD PPIL1 TOMM34 MAP1LC3B C1S DUSP3 FOSB C2CD5 ARNT2 RNMT RPIA NR4A3 TCEA2 STAR MAP1LC3A MTHFD2 FZD1 PPM1L ATF6 LSM6 MRPS2 MYBL2 ZNF469 NUDT21 HSPA4 ITPR1 EIF3A EN1 SNX13 RTKN MYO18A RFC4 EBP PXMP2 HSD17B8 CRISP3 NTRK1 CDKN1B PTEN CISD1 ST3GAL5 UQCRC1 HDAC9 NGRN ZP3 PHKA1 SCAND1 TRAF1 HEXB KLRC2 ARHGEF12 NCAPD2 EBNA1BP2 GGCX GARRE1 CNN1 HSPA5 ATP2C1 AKR7A2 SLC35F2 PRKACA ZMIZ1 SYP GTF2A2 PLOD3 NDUFA13 GMNN PLEKHJ1 UGT2B7 MAPK13 CHRNB2 POLR2I ITFG1 RAE1 HEATR1 HTATSF1 LHX2 CDK4 CRTAP AKAP8 SLC39A10 NAV1 E2F7 MYB ATM MYBL1 ACTN2 GSTZ1 RAN DUSP6 KDM5A FIG4 CHKA PDCD6IP ANXA2 PSMF1 HSP90AA1 ETV1 POLE3 TNFAIP8 PPM1B PMM2 JUNB INSIG1 PUS7 ADAM12 CSNK1A1 COX6C CALM3 NEUROG2 SLC17A6 SQSTM1 PPARGC1A RPP38 NIT1 MINDY1 PFAS CTSB WIPI1 EPB41L2 BIRC2 SCRN1 PPP2R3C MCL1 CSNK1E SLC26A2 EP300 ILK SMARCC1 USP54 SNRPB PSMD3 MMADHC EIF4EBP1 PLK1 SLC2A1 SNX7 CXCR4 ARF4 PGF FKBP14 ATP5MK EFNA1 SEC62 KARS1 SOS1 PSMB6 HSPG2 CD58 CAB39 KCNJ18 PRDM10 KIFBP ITPKC COA6 ATP6V1B2 H2AZ2 CDK7 IFRD1 SMNDC1 SIX3 CERT1 RAD51AP1 APOE NR2F6 RPLP0 CDC26 GSTM1 CCND1 PRKN IL4R ALDH3A2 KRT15 YME1L1 GSDMB DAAM1 TGFB1 MRPL36 PKIG RAB27A POLR1C TUBB3 MBD4 MORF4L1 TPM1 PAPOLA CCNB1 SCYL3 COL12A1 BRPF3 MRPL40 GPATCH8 LDHA PFN1 PLGLB2 IARS1 CREG1 PRKCD UBE2Q2 SNRPG NDUFA1 CASK RELB CDH2 DHFR ZNF260 H1-0 TCEAL9 PDE1A SLC38A1 FOXO4 UEVLD ATG3 REEP5 CCNC NUCB2 LBR APBA1 PAX6 ECD AATF PTPN6 SLC11A2 ABCC3 PPP1CC PIK3R1 H2AC19 OIP5 MANF UTP14A MAPKAPK3 DAG1 HIKESHI HDAC6 GIMAP4 BRMS1L GTF2H2 MRPS23 SLC30A1 GINS1 TIMELESS TUBA1C NUDT9 DNAJB14 TMED10 DPH2 NPDC1 DENND2D SDHB NOC3L ANK1 CCNF ATP6V1B1 DNM1L UBE2L6 TOR1A RPL26 CDT1 ETS1 TMEM126A SPDEF PRKX AP2B1 TPD52L2 RNASE4 HDAC2 TXNRD2 HMGA2 ATG12 TNC RBKS BLOC1S2 CEP55 RPS7 NUP93 MAPK3 UBE2V2 RPS27A GUCY1B1 TFAM MTF1 NNT ME1 SULT1C2 AIF1 DPYS KHDRBS3 CLDN5 MYC SAMHD1 CDK6 OXCT1 SOCS1 ID1 RFC2 EIF2S1 KIF14 RBFOX3 ANXA5 OAZ1 SULT1A1 CYP39A1 PCM1 SYN1 RAC2 SMAP1 STRBP CIAPIN1 CAPN1 ZNF114 AQP1 TCFL5 RPS18 ARL1 F2R PDIA6 FGF8 EGR1 SRSF1 RAB21 PSAT1 CIRBP PKIB RNF19B MIF PSMD14 POR FEN1 CMPK2 DNAJB1 ITGA4 HNRNPM ORMDL3 ERBB3 SHCBP1 NPTX2 TIPARP SCCPDH MTAP MAP2K5 GNAS FRS2 APLP1 PECAM1 PLAGL1 RPL3 BBC3 ARRDC4 TMEM97 SPAG5 SLC6A3 HSD11B2 LAT NOSIP TBC1D9B GLUD1 CRIM1 TRAM2 TACC3 GUSB SEC11A NOTCH3 GPI DRAP1 PTK2 TGOLN2 SLC25A4 KIF23 ITPR2 POLR2E NR5A1 RBM20 DLAT NFIL3 CDKN1A CALU GRB14 PMAIP1 RBM34 IFI27 CRYAB SMAD4 TP53 RNASEH2A BCL2 ADCY1 TSPAN3 MED21 CCN2 CLTB CACNA1B RPP40 SPMIP6 DMRTA1 USP6NL PIP4K2B MPC2 HSPA2 TCERG1 TLE1 PCNA DLG4 RPA2 NRXN1 HNRNPF FIS1 OTUD7B LSM2 HSPE1 CDCA3 HMGCR SLC25A46 RUVBL1 RPS3 ROBO1 PPP1R15A PSRC1 GLUL BLVRA NDRG1 SLC25A13 KAT6A DUSP1 BNIP3L SNURF GRWD1 GFUS TEX10 UBE2K BRIP1 RSU1 PVR BZW1 SORBS3 NCBP1 TARBP1 KITLG TMEM167A HSD17B10 NFYB ACTG2 MVP RPN1 EPHA3 ZNF180 ANKRD10 CCL2 MRPL53 TOMM70 VAMP2 DCX FIRRM ALDOA TMEM185A EXTL1 SNRPD3 RAP2C COL11A1 CTSS ECI1 HMMR SMARCA5 CCT7 PAFAH1B3 MCM6 SYTL1 BRD3 AKAP8L NR1H3 PDE4C ADGRG1 PLA2G7 YWHAZ MAPT STXBP1 VPS28 POC1B-GALNT4 IGHMBP2 SPC25 BZW2 TAGLN SMC2 IFRD2 ZWILCH HAUS1 CPNE3 EED ABCA1 SEPHS2 NEFL PUS1 IFI44L SNX11 EMG1 ZBTB35 TPI1 HAPSTR1 NFE2L3 WFS1 AMDHD2 GRIK5 ROCK1 RPL8 NFKBIA PSPC1 BMP4 SGCB OXA1L DYRK3 TXNIP FYN TJP1 BTN3A2 ZNF682 UBE2A MPI DIPK1A MEF2C CENPF TRIB3 XRCC1 SKIC8 SRD5A1 ZW10 RPRM SGO2 MARCKS C1QBP CXCL5 ASCC3 FDPS ETFA IPO5 PRKAR1A BTK AMH RAD51C TMED2 RUMY2 ADAT1 MRPL15 NME1 GAS2 CDH10 PDS5A CALR NGFR IKZF1 IRF1 H2AC15 GSK3A HSPBAP1 SIRT3 RPL7L1 SACK1D GIMAP8 NLRC5 SRP9 ABHD6 VDAC1 SRPX TAF9 IGF1 CD55 CKS1B PSMD8 MAT2A GTPBP8 LEPROTL1 MCM2 HCK ACTN1 SLC7A5 NNMT UQCRQ LMNA DHCR7 GNB3 UBE3C NHLH1 ASAH1 PHKG2 AURKB RPL11 ACADM OLFML2B CREB1 ZNF367 SAT1 SCN3A MOK PDHX ARHGAP9 ATIC DUSP22 NR4A2 FSTL1 USP14 GNA15 VBP1 NOL11 FTH1 CENPW MCM3 ACSL1 OLIG2 FBXO21 FTL ASF1B TRAM1 BCL2L2 ENC1 GPHRB RAD54L KIF20A SRSF7 WDR7 PCCB PUF60 H3C4 GLOD4 RRP8 SLC75A1 GSR RSL24D1 ABCA6 TRAK2 SNAI2 PPARA RPS2 HSPA1B RECQL CDC25B PARP1 FAM174A GABRB3 PAXIP1 RWDD4 P2RX3 ZNG1E DHX29 EPSTI1 PPIA CSRNP1 UBE2T VGLL4 HSPA13 GNS COX8A CD320 RAPGEF2 GALNT3 NUP62 MT1G NFATC4 TTC17 B4GAT1 MUC1 MAD2L1 UQCRFS1 COQ8A GET1 PRR11 NFKB2 ITGAV MND1 CAMSAP2 PHLDB2 SKIC2 CCND2 G3BP2 ABCC2 CIAO3 PSMD12 KCTD5 RPL7A CASP10 CKS2 ZFAND2A GABPB1 CRKL COL2A1 SRSF10 KNSTRN ALDH9A1 MSMO1 MCM10 P4HA2 SYNGR3 ELAC2 ANKRD26 GINS3 TRAP1 DBNDD2 AOPEP COL1A1 FBXO22 ASGR1 PLSCR3 ACTA1 SRSF2 NSDHL BLMH H3C3 MYO10 USP18 BLTP2 SLC71A1 H2BC9 LMNB1 CYP2C19 CRK FAM20B SENP6 SH3GLB1 LRRFIP2 PTX3 INTS3 PLIN2 ANKRD36B RASA1 PIN1 SNAP25 C1orf162 DDIT3 VWF TERF2IP KIT CANX SESN2 NRIP1 MYCBP2 GDPD5 BPHL MKNK1 RPS5 TIAM1 TLK2 ORMDL2 MRPS17 MITF LRPAP1 GREB1 ELOVL6 STAT3 HSP90B1 NET1 EIF2S2 MAP4K4 DNAJB4 NCK1 SPCS2 NUSAP1 CLPX GATA2 DOCK2 ZNG1A ATF6B RPS13 STAP2 PPIE FKBP4 SUCLA2 MORN2 CHN1 KLHL9 HADHA NCAM1 FDFT1 PRUNE1 LGMN GADD45A PYGL BCL2L1 ATP5F1B GGT5 TCTN1 CAT DHX15 NPEPL1 NCAPH EIF1AX ACADVL KRT19 ANXA7 RPS27L AKR1B1 HIF1A PRC1 LRRC41 RNH1 GAGE1 KEAP1 GSTO1 ATP6V1D EXO1 CDK13 NENF SH3BGRL3 RHEB TMEM109 SUZ12 HEBP1 ADAM8 ESPL1 RPS20 TMCO1 H2BC3 SPTLC1 PDHB CNOT4 NISCH GOT1 ERO1B CCDC86 NOLC1 SPTLC2 RPL36A TGFB3 THEM4 NUS1 POLE2 COPS5 CNPY3 ADORA2A COL1A2 CHP1 BAG3 AKR1C3 STK10 ZEB2 LYPLA1 AHRR NRG2 USH1C SLC35A1 BAAT H2BC21 GPX1 GSN NOD2 DCK FGF7 NR1D1 NR2F1 ATP11C CASP7 PDK4 MAP2 UBA52 PAX3 WASHC4 TM7SF3 ZNF217 GMPR2 FEZ2 DNAJC15 GADD45B JADE2 INA ATRAID HECTD2 SLIT2 SLC25A27 TRIB1 ACTL6A CCDC92 MAFG RPL32 POMZP3 HMG20B GLDC TXNDC9 ZNF587 PITPNA EAPP CDKN3 SDC1 GINS2 SKA1 MNAT1 CCNB2 WDR12 SLC17A7 CIAO2A LMOD1 TIGAR CCL11 CDK5R1 FBXO11 TUBB4B SLC35B1 HSP90AB1 TAF7 SLC37A4 SLC6A8 TRIM2 MRPS16 METTL2A TPRKB IGF2BP2 ZFAND1 IDI1 LPIN3 MTR H2BC12 PHLDA3 AMER1 ADAM10 DAPK1 MDK UBR7 ATP6V0B OXSR1 KLHL24 DACH1 ILF2 HAT1 ATAD5 VAMP7 STAT4 FAH RGPD2 FAIM ZNF589 CHEK1 EIF5 POP5 PCDHAC2 UBE2G1 UNC50 KTN1 CYP2D6 PIK3C2A VAT1 UBQLN2 IRS1 FOXJ3 E2F1 DUSP11 PLSCR1 MFAP5 PTTG1 WDR3 PIK3R4 FBXL12 ANGPTL2 PPP1CB RPL17 SP110 C6orf62 TM9SF2 PSMD2 HTRA1 EEF2K HYOU1 ANXA8L1 AURKA SMC3 ALDH8A1 GABBR1 CIB1 TUBB6 GLI3 TRAF6 CIT IGF1R PLEKHA7 FLRT2 SMARCA4 FOXM1 FBXO7 CHAC1 OSTC FLAD1 MAGI1 SLC1A2 ARPP19 APEX1 MSRA PPP1R17 PPP2CA RTN2 FZD2 VPS72 ABCF1 ARNT BAD KDM3A SLC25A6 IFITM2 BTG2 CCND3 MRPL14 COQ5 ZNG1F SGPP1 AIFM1 GNAI2 TRAPPC3 TIMM22 NRF1 MYL1 HK1 CDCA5 RPL15 PRKAB2 ACP1 TMEM14C ZNF41 USO1 DDB2 CYC1 AGL PPP2R5A TALDO1 CGRRF1 MED24 ZMYM2 ME2 CTH P4HB CDCA7 ISG15 NRG1 SRSF9 H3C10 STAMBP PAK1 DRD2 IER2 TTK CHMP4C CTTNBP2 GALE MCOLN1 PNKP CSK SLC3A2 TOP2A COPS7A MCUR1 TOMM20 DDIT4 MT-ND6 LSS PLXDC2 SERPINE2 ATP5PF RGPD1 F3 CDK5 SLC2A3 TST BTG3 CHMP4A MED12 EDEM1 ARIH2 COMT XRN2 CLSTN1 TBX2 MPO NR3C1 PECR CSNK1D WARS1 EPS15 JKAMP DCUN1D4 PRMT5 CD4 LSM5 NUDT5 LYAR DNAJB9 STMN2 MDM2 RALA HSPA9 CES2 EZH2 MMP2 RIPK1 CEBPA AIFM2 PYCR1 ACAA1 NSA2 GRM4 FPGS BCL3 CREM STAT5B MORF4L2 ACD TK1 CEBPB MMP9 KIAA0753 CNPY2 RPL24 MAP2K4 CLIC4 ARID4B TRAPPC6A PSMB10 IFIT1 PGRMC1 RPL9 CTNND1 RPL35 CCNE2 S100A14 TNIP1 GLB1 SYT1 DNMT3A L1CAM TFDP1 XIAP METRN MAP1B NHP2 LSM1 TTC4 CTTN MAN2B1 NUP107 VEGFD ZNF555 NOTCH1 IFITM1 BOD1 KCNK4 MPDZ MRPL37 DYNLT3 EXOSC4 TIMP2 NCEH1 SGCE BIRC6 CHUK ALDH2 MSI2 CPOX COG4 AHSA1 GNMT BECN1 BDNF CCDC85B KLRK1 G6PD NOP58 TSEN2 MT1F ZWINT CASP3 TGFB2 CHST11 SSB KLF6 S100A4 LPAR2 ESR2 RMI1 TNFRSF10B PTPRCAP ONECUT1 IPO13 CAPS IL23A DCC NMT1 WDTC1 CCNA2 CHAT AASDHPPT TP53BP1 SEPTIN10 CDCA4 PRL MBOAT7 PHKB MRPL3 ZDHHC6 CDC20 DAD1 RTN4IP1 HMGCS1 CLK2 PACSIN3 TYMS CNN3 PANK3 ZNF395 ADGRE5 TMEM65 TXNRD1 SNCA SEMA3A CIAO2B PWP1 TCF4 H2BC13 BRD2 ACAT1 PRKAG1 SEMA6A SMC1A CDC42 HLA-E C1QB AK3 CHMP6 MXRA5 POLG2 ALDH7A1 CTSL FAM229B H1-2 CYB561 DHDDS CXCL12 UBE3B FBL GSTM3 ELMOD1 PCMT1 HSF1 TUBB2B GNAI3 BCL2L13 IGF2R AMIGO1 H2AC11 NFKBIE CRYZ YIPF5 PAIP1 CYBRD1 DEPDC1B RAB31 NEK2 NUP85 ASNS AMY2A ETF1 BRCA1 PRDX2 POP4 TIMM23B HES5 SST MPZL1 NPTX1 USP1 SLK CENPH PFKL MRPL12 PIK3R3 SFTPA1 CARS1 TMEM50A CBLB HMOX1 CYP51A1 PPA1 STAT1 SCP2 FCHO1 GRIA2 BCAT2 BANF1 ZDHHC16 PPOX SPOPL SYT8 POU4F2 KIF5C IFI44 NIPSNAP3A GDF15 RAB6C CARMIL1 DUSP14 KCNK1 EEF1G TSPAN1 MRPL19 ITGAE MICALL1 ATP1A1 P4HTM GDPD3 TUT7 ITGB1BP1 ARHGAP8 SOX9 GOLGA2 SLC5A5 MEFV NUF2 RPS25 TRIM13 FLNA PRKDC CHERP LIG1 COG2 NIPSNAP1 FGF18 HELLS CDK19 SRXN1 GRB10 PGM3 MALT1 ATF5 UCHL1 DNA2 TMEM128 TWF2 TNFRSF1B TCTA ELAVL3 KIF11 IKBKB GNAI1 SUMO1 PRKAA1 GEMIN5 RNF121 PPM1D OGA KDM5B LDLR TXNL4B TUBA1A GRIN2C RPS6 SOD1 KCNJ8 DNAJB2 SYT4 LIPA RFNG EFCAB14 CHMP2B TUBG1 ZNF451 TESK1 LEF1 ABCB6 HEXA ACBD3 NANOG CTSG STX4 S100A13 CCP110 PI4KA RXYLT1 GJA1 CRABP2 BSCL2 RFC5 GCLM IDE IKBIP PEBP1 EBF3 B3GAT1 PCLAF CRELD2 MRPL13 FBXO32 ARL4D RHOA MYL12A SLC1A4 RGS2 CRY1 RUMY3 GRIN2D SDK2 LIMS4 FOXO3 DPP10 MLEC GSTP1 MBTPS1 BCAS2 CDK1 STUB1 COPZ1 RBM6 PLP2 KNL1 STEAP1 SLC5A6 FASTKD5 PSEN1 BUB1 PRKCB FN1 MYLK KLHL21 PSIP1 APPBP2 EPRS1 OPN3 FSAF1 KRT17 MAP7 NR2F2 FANCI COIL HDGFL3 KLK2 ENO2 PSMC1 SHC1 RPL13A MEX3B UBB CTCF PPARD VKORC1 VEGFA NCOA3 PDHA1 SMAD5 TPPP3 HERPUD1 SESN1 TRIP13 KRT18 EBF1 AKR1B10 ABCC5 BIRC5 ATP5F1C INHBE LRCH4 AP2M1 GFOD1 GAPDH TUBA1B RANBP2 INSM1 WNT5A NEIL3 ABCB10 AMZ2 H2AC8 CCT6A SSR1 CYCS DDC GCLC ENOPH1 OTX2 DPM2 FKBP5 FOSL1 HADH TUBB2A GADD45G MDH2 IL13RA1 VRK1 RELA CTNNAL1 LOXL1 PGA3 KIF18B IFNAR1 TRUB2 DEPDC1 ACE RELN SUMF1 STIL ECH1 BEX3 CPS1 REL DBF4 GNB5 PEG10 RPL4 NUP88 CALCOCO1 NME2 AEN TPX2 SCARB1 FAS ARHGEF9 CLK1 PSMC6 VAPB DSG3 NUDCD3 CPSF4 EPHA7 RPL39L DTL WASF3 FUT4 EXOG SOX4 RACGAP1 PLEKHM1 RFC3 H2BC14 MBNL1 FURIN PHLDA1 SPTAN1 NFKBIZ EIF4B GSTA4 KIF2C SLITRK1 CDC16 RPS10 RRP12 ORM2 FHL2 SELENOW CD24 IKBKG GNB1 CREBRF TNFRSF21 NOS3 RABGGTB TSC22D3 IFITM3 TOPORS LAMP1 DEK GGT1 PRKAB1 BCL7B SMIM15 VDAC2 ID2 KLHDC2 TBC1D31 COL5A1 TERT MCM4 LAGE3 TGFBR2 UFM1 TIMMDC1 TCEAL4 NQO1 SEMA6D FCER1G EPN2 BLCAP TES PSMD9 TIMM9 USP7 ELOC JAK2 YKT6 GUCY1A1 WDR43 WIPF2 RHOB LPGAT1 XPO7 KAT6B CTPS1 MRE11 MRPS6 SMAD1 EMX1 DDR1 DAXX PSMA7 NUP50 GMIP RRAGA TM9SF3 FKBP1A H1-4 ADI1 RPL22 RAB4A NAA20 EVL ICE1 PIK3CA SOCS2 TSG101 ALAS1 C2CD2 TBP ATP1B1 PLRG1 SNRPA ASS1 IFI6 BDH1 DENND3 MAPK12 CASC3 CEBPD NPRL2 CENPU PRR7 MAPK9 TIMM17B MDH1 C1D G3BP1 RAI14 MYL4 TENT4A ZNF274 RPSA ATP6V0E1 PHGDH H2AX TPR NFKBIB ORC4 CFL2 TF ATP6AP1 CTHRC1 EEA1 MAPK1 CS DFFB KCTD9 IQGAP1 JMJD6 PHF5A HCST IGFBP4 DUSP4 CNDP2 SPAG7 GIN1 B3GALT6 CYP2C9 H3C2 USP22 STEEP1 PLA2G15 HLA-A PSMG1 YTHDF1 PFKP PRKG1 KRT6A NDUFB3 DNMT1 CD69 IGFBP2 INPP4B NES GPER1 OST4 GGH PRELID3B SLBP DECR1 TMBIM6 GPS1 MSH6 MTHFD1 EXOSC8 PFKFB4 SPEN EPHX1 EIF3D MRPL58 CEL RPA3 KLF5 JUN ACHE HMBS EIF1 RRS1 RNPC3 EIF3K PAF1 MTMR2 ISL1 RAC1 NAA50 ST7 CTSD HSF2 BUB1B BLVRB XPC SEC23A ISOC1 TPBG PSMA1 SEL1L FOLH1 MCM7 SYPL1 FSD1 DDX10 NFE2L2 DLL1 ABL1 DMAC2L EIF3C CHAC2 SKP1 CEBPZ ARSG PIK3C3 RHOV CSNK2A2 PAFAH1B1 IFNGR1 XRCC5 KIF13A RUFY3 PEX3 SRM CD19 DNAJB6 DCP1B KAT2B PRKCZ ZNF586 COPA RRM1 IER3 IDH3A RFX5 NDUFV3 RPL19 MAPK1IP1L HBA2 RARA RBM12B SLC18A2 FASN AXL TM2D2 CBX4 PIGB ICMT PGM1 ARHGAP1 POLR2H GAP43 ATP11B CHRNA4 ELP1 B2M CDC45 SLC2A14 UBE2C ATG4C ARPC3 PCDHA9 CARD8 SLC35A3 COX6B1 CCNH FGF2 GNAQ TXNDC5 CREBBP PPP2R5E RAB1A BMF PINK1 GNA11 DPY30 SPRED2 EMX2 LYNX1 PSMC3 NR1H2 FGFR2 GSTM2 RAB11FIP2 PRDX1 LYRM1 TMX1 CORO1A PIGP H2BC15 PSME3 DLL4 NCK2 HACD3 GSK3B APTX NEFH NCAPG CDC7 ZAP70 PRDX3 ABCB1 RRP1B SLC27A1 PGA5 PSAP PTPN12 POU4F1 CASP2 NUP133 PROS1 EIF3E GPX4 BCAT1 HLA-DQA1 ST3GAL1 HSPD1 NRAS HOXD10 FAM13A RBM15B E2F8 SCOC PIK3C2B CTNNB1 MLLT11 H2BC5 DMTF1 TMED7 MSL2 DNM1 ALG8 DCTD PSMD10 DFFA MAST2 CMSS1 ARIH1 SLC35A5 CACNA1A HERC5 AP3M1 DSG2 DNTTIP2 ADSL EPHB2 NAMPT DCTN6 SGK2 SLC25A5 NCAN XBP1 APP ACAT2 CDC25A PDIA5 CCNG1 STK25 ACTA2 RNPS1 SMARCD2 RAD9A HOMER2 POLR2K EIF4G1 PSMD4 ATF1 GPHRA NDUFV2 SUPV3L1 C5 ABHD4 INPP1 TXLNA ZNF420 DYNLL1 SLC27A3 APBB2 COL16A1 ARFIP2 NPC1 PTPN1 ATF4 PTPRK ANLN ADH5 OPHN1 CLEC4A STIMATE ABCC4 TIPIN CASP9 TFAP2A PRKACB FPGT AR NOL3 DLGAP5 ABCC1 ARHGEF2 SLC1A3 PMVK TATDN2 CLTC SEPTIN5 ZBTB21 HSD17B11 PLS1 SLC47A1 GPC1 STXBP2 ERO1A SCARA3 CETN3 MTF2 RBP1 EEF1B2 GABARAPL1 GXYLT1 ANO10 NOTCH2 PIGF GLRX RAD21 PSMA4 NFATC3 AKT1 MAPKAPK5 RPL36 GDI2 GRN LAP3 PCDHA1 TRPV1 TNFSF13B UNKL ORC1 AHCY KCNK9 PAICS KHDC4 MAPK14 COPB2 NOP56 VPS4B SEMA4B SLC2A6 COL4A2 NUP37 CDK2 WASHC5 ZRANB2 UBA3 TBPL1 HOXD4 PCDH8 PLCB3 GEN1 BBS10 ENDOG CHIC2 GNPDA1 RNF167 DDX60 CYP26B1 RPL29 SNX6 KRT81 CALM1 VIM G0S2 EI24 LILRA6 RRM2B DDX42 SPR HPRT1 MUC20 ANP32E CT45A6 RALGDS MELK RAD50 CITED2 LAMC2 ETFB SULF1 KYAT3 PTK2B SYNE2 EXOSC5 RPL6 YWHAB DHRS7 TOPBP1 PSME2 CYTH1 GOLT1B TLCD3A CENPE PAK4 B4GALT5 CYP2E1 ACLY CAMK2B CBR1 ATP6V1F NSG1 EIF2B1 LUM LCE1E CENPK PTPRF AMY2B TRIAP1 MAFF CAST EEF2 CHEK2 KIF15 RPAP3 TP53I3 MKI67 NAT1 ADO ITGB1 HSPB1 EXT1 RRM2 ATAD2 BCL2L11 ASB3 STOML2 PARP2 H2AC6 STMN1 CLU MSH2 TAPBP PSME1 PIH1D1 PGAM1 PDGFB ORC6 BID SMIM19 PSMB3 KCNQ2 KDELR2 CYP11B2 CNKSR3 ZNF165 MTFR1 SACM1L ENOSF1 GAGE2A HOMER1 MACF1 GTF2E2 PLK3 SMC4 SRC RBX1 HS6ST2 SATB1 MOB1A SRP72 NRCAM FERMT2 PPCS MAP6 PPM1E ARID5B PSENEN NT5DC2 SHB COL4A1 IARS2 UGDH LRP1 LPCAT1 LRP10 FAT1 RUMY1 GSTA2 EML3 ZBTB41 ATMIN RNF145 HES1 ACOX1 B4GALT2 NAIP DERA PBK SLC25A14 PSEN2 ALDOC MTA1 SUV39H1 PGK1 CEP57 TSKU MAPKAPK2 STX1A PCBD1 POLB PAPSS1 VAV3
